Paper: PMC5094049
Gene lists read by software from the paper's tables and supplementary files (Rummagene). Names were converted to human gene symbols, whatever the organism studied; row order is not kept.

Column: NIHMS266941-supplement-4.xlsx-Supplementary_Table_3-Unnamed_13
Caption: to be in LD (r2 > 0.8) with one or more of these variants (**Supplementary Table 4**)
Genes (26): HLA-C, JAZF1, TF, ERCC4, NSF, NXPH1, KIF1B, EPO, HLA-DRB1, MYH9, TRIM27, VCAN, PTCH1, MACO1, HLA-DRA, NEGR1, PBRM1, IRGM, SGCD, HMGA2, WDR12, MEPE, SH3GL2, CCR6, HLA-DQA1, IGF2BP2
